Paper: PMC12539243
Source: Rummagene, which extracts columns of genes from supplementary tables. Genes are given as human symbols even where the study used another organism, and not in the table's order.

Column: mmc3.xlsx-APPLE-MS-PG_Genes
Genes (1149): OTUB1 RPL35A PFKFB1 SACM1L EPHX1 KHDRBS1 H1-4 PTPA NOC2L MAT2B ACAA2 STOML2 L3HYPDH PAFAH1B2 FARSB AP2B1 HMGCS1 ETF1 ARIH2 EVI5 RCN1 G3BP1 CTSC TUBGCP2 PRP4K MTMR6 YTHDC2 SRP68 TXNRD3 RAB1A HDGFL2 SRSF5 EIF2B1 HSPA13 SERPINH1 PSMB6 CAPZA1 ARF4 VTI1B VPS37B CANX RAPGEF6 DSG1 SLC27A4 ZNF638 CDK1 RPL10A MAGED1 PALS2 CDC45 MED25 DCTN2 IMPACT IPO11 CKMT1B NEFM DDX46 SRSF9 CUTA ETFRF1 CFAP20 EOGT STXBP3 MT-CO2 GNA11 CTTN YTHDC1 SLK NCKIPSD SERPINB12 COPS3 PSMD6 ACSS1 SMC4 PPIE WDR44 PABPN1 PEPD PLPBP STK26 PPP3CA PDLIM5 PHB2 NUP155 TPI1 ARAP1 CDK11B PPA2 EZR RPRD1A NASP GNAI3 GLA DKC1 CKAP5 USP7 LIG1 TARDBP DCTN1 KLHDC2 RABGGTA KATNA1 EIF2S2 TCOF1 METTL13 TBC1D7 ARF1 ANKS1A LMAN2 CORO1C UCHL1 ACSL3 SUGT1 RBM25 LUC7L PFDN4 RAF1 STK11IP MRPS5 PTCD3 EIF3D PPP2R5C FDPS IK FER LUC7L2 CORO7 TFRC PGM1 LARP1 ARCN1 TRIM33 GCFC2 PRPF4 IQGAP1 PAF1 ANKRD50 AIFM1 GEMIN4 NKAPD1 PPAT METTL3 PPIG PDE12 BSG TIMM44 EEFSEC TBCB CNDP2 SRSF6 HSD17B4 NUDT21 APRT DNAJC10 PTBP3 GGCT ACTR10 CSTF3 AMPD2 PCYT2 MTDH MARCKS GLRX3 PTPN14 HGS SAR1A PRMT5 MPP2 GCLC KLC2 NELFB UBE2M CNOT10 BRD2 APPL1 DNAJB1 HSDL2 ARHGEF1 IMPDH2 FXR2 RPL28 OBSL1 PRMT3 SAE1 PAPOLA GAK LMO7 CBX1 EIF2S1 TPM1 PDHX NACA CTBP2 NAA50 PFKM CEP112 L2HGDH LEO1 GATD1 GPI USP1 TXNDC5 HELB MRPS15 ZYX CUL4B EPRS1 AP2A2 GNAS PPP4R3A CNOT9 PLRG1 GSK3B LSM14A MTPN OGT ECPAS PLOD3 VCPIP1 DDX54 ABRAXAS2 PFKFB2 IRF2BP1 ATG3 BCAP31 POLA1 ATP6V1B2 DTD1 CALM2 EEF1D ZC3HC1 H2BC10 GOT2 GARS1 ST13 NDRG1 RAC3 FYCO1 PRKAR2A EIF4G1 PTPN11 PRPF38B ATP1B3 MRPS7 LIN28B MARS1 KDM5C AHSG PCCA QARS1 AIP AK2 TDP1 BMS1 NUDCD1 BASP1 PPP1R7 NNT POLD2 ATRX GOPC DHX16 NT5C2 PWP2 IGF2BP2 PSMC1 PSME3 GDI2 KATNB1 INTS11 SMS BCKDHB RRM2B AGTPBP1 RANGAP1 GPS1 USP36 RBM8A KIFBP ELP1 OTUD5 TBC1D4 XPNPEP1 DPM1 LMNB1 CDC7 HYOU1 VPS26A EIF5B CSK GART SPCS2 RFC4 PPP4R1 RNASEL SLC38A1 ABHD10 PCCB IPO9 GGA2 SRRM2 RPS25 SEH1L ERCC4 HELZ P4HB RABGAP1L RTF1 CBX3 METTL1 PGK1 GFM2 EIF3K CTBP1 PAPSS2 G6PD CTR9 MYO6 ILF2 SLC16A1 POLDIP2 BICD1 YKT6 SNRPD2 ADSS2 ZFR TP53 NOMO1 BACH1 MAPK3 TBCD CHORDC1 UQCRC1 PRPF40A BZW1 AP1M1 SAMHD1 RHEB DNAJC3 NAP1L4 PSMD1 NUP133 PA2G4 RO60 FASTKD4 CCAR1 NOL11 PTGES2 DYNC1LI1 PSMD7 IWS1 TES RPL21 POLD1 DDX6 LTV1 C9orf78 METAP1 ARHGAP17 ARMC8 SMYD3 UCK2 PHKA1 PFDN2 PFAS ACTN1 GLO1 DDX20 TFIP11 KCTD12 MYO1C RBM12 ALDH16A1 PPA1 COA7 PRSS1 BIRC2 RABGAP1 MYCBP HNRNPUL2 WDHD1 PAXBP1 FLOT1 STAU1 LRRC40 BUB1B ASNSD1 GSTO1 PDCD5 MCCC2 CLIC1 MT-ATP6 ETFA SH3GLB2 VPS35 AGK ATXN10 MEPCE SPIN1 RIPK1 NRDE2 SRSF7 TTC38 RRM1 PRPF31 ECT2 PRKAA1 GAPVD1 SKIC2 SART3 ROCK1 TRMT2B NAA25 PSMC4 RNF213 UGGT1 UTP25 GDI1 PMPCA YWHAH STK25 RNF20 CDK9 DIS3 METAP2 NARS1 GPD1L HDLBP RBBP5 SHCBP1 GLRX5 RPL36 TRIP11 RFC3 CPSF3 ATP5F1C YARS1 APEX1 NSUN2 KLC1 DYNC1I2 SART1 RACK1 SNX27 GOT1 KIF11 VPS11 MAP2K2 CTPS2 SASS6 RPS19 TRIM27 ARHGEF2 EIF2B5 TRMT10C EIF3B SNRNP40 LUC7L3 NUP58 EFL1 KYAT3 LTN1 FBN2 ATP7A PPP1CC PLEC DENR LSS SF3B2 ZNHIT6 DYNC2H1 RECQL SNX9 FAM114A2 GOLGA4 BRAF ACADM FUBP1 NAT10 NUCKS1 ORC3 EIF3J SUPT5H MCM4 PTMA MTMR2 MIA3 ATP6V1E1 PLOD2 TMCO1 PREPL PRPS2 IGF2R PTPN1 HK1 EPS15 URGCP RPL14 POGLUT3 MAIP1 HINT1 AFDN MCM2 NOA1 NUB1 FAF2 CLASP1 TRIP10 TYMS CDK5 SREK1IP1 H2BC12L LARP7 UBA6 MTHFD1 NUP160 GFPT2 SPTLC1 UPF3B TTC27 NDUFAF4 SRP9 CD2AP PIKFYVE CLPX PLCG1 PTPN13 PSMD14 MRPS31 AQR RAB21 SUMO2 RPL18A NANS VBP1 FMR1 TRMT6 UCKL1 TRMT2A RUFY3 PREP CPNE3 DBNL THOC1 GEMIN6 FAM120A STRBP DHX29 RPL26 MSI2 GTF3C1 PKN1 AKAP12 CLTCL1 PLS1 ESD ALDH2 GNL1 P3H1 ASH2L PFN1 PDCL3 CAB39 CUL1 PPP4C CS KEAP1 MTO1 DARS1 SWAP70 CDK2 SDHB DCP1A CD2BP2 IDH1 NUP62 DLAT FLII CTSB DOCK11 USP24 ERC1 CCDC6 CRABP2 OLA1 UBA3 RAB9A ANKHD1 STAT5B RRAGC XPOT ABCF3 HUWE1 HDGF DNPEP GSTP1 INTS3 NOSIP HADHA PRPF6 EIF4B EIF3M GET4 UPF1 NUP107 DCUN1D1 CPOX CDC5L IMPA1 WDR6 CYP51A1 KPNA1 POLR2B PCID2 HOOK1 RNF113A SH3GL1 NKRF DDX18 EXOC6 MARF1 PRRC2B NFS1 ARHGDIA ADH5 AP1G1 KLC4 WDR73 HNRNPUL1 PPP6R2 DNAJA2 SRM BAG5 PGD AASS WDFY1 SCFD1 VAT1 USP5 RFC5 ACAP2 GCC2 LANCL1 CTPS1 IGF2BP1 SEC22B PSMC6 PRPSAP1 GOLGB1 PMPCB ALDH18A1 FBXL3 RNASET2 THNSL1 CDC42 TBC1D17 COA6 MCMBP ZC3H13 SMU1 DHX37 DICER1 SIN3B HAT1 ARL3 ACADSB ARPC3 ORC4 RIOK1 VPS16 DIABLO POLDIP3 NUCB2 ALDH1B1 CHD1 RP9 CHAC2 RHOA UBE2O OSBP RBM10 MRPL12 GTPBP10 PRC1 SLC7A1 NRDC TRAPPC8 CORO1A ERBIN COPZ1 SARS1 CCDC124 EIF6 MTA2 ARMC6 CIP2A TTC1 DHX57 PC RRP12 RCN2 SEC24A VPS4B CNBP COIL INPP5B CDV3 MOCS3 ESYT1 NT5DC2 PLEKHA5 XAB2 ARPC4 SOD1 GANAB NELFCD ACAT1 NSUN3 U2SURP MED24 SSRP1 ALG1 HIBADH SPATS2 SKP1 CALM3 NUP205 CDC37 PRRC2C NPTN PAFAH1B1 LAMP1 ZNF451 ALB SLTM GBE1 SYMPK ABCF2 AKTIP EPS15L1 SDCBP GLMN ATG16L1 NOB1 SMARCC1 SSBP1 POP1 ILK SMC3 HSPA4 SLC25A12 GPKOW PDK3 BRIX1 WDR12 RPS11 H2BC15 MEAK7 MINK1 PSAP MRPL37 HAUS6 PBK PSMA5 PRPSAP2 CUL5 EIF2D NDUFS3 DTYMK UAP1 GLUL SELENBP1 RANBP1 DNAAF5 TMOD3 RFC1 CPT2 MGME1 WDR75 STUB1 PRKAG1 LIMA1 DPYSL2 PFKP STRAP PRORP SEC23B POLR1E LDHB PARD3 ABCF1 LAS1L GTF2F1 PGM2L1 PWP1 HMBS RPL7L1 GTPBP1 RPL32 GNPNAT1 MYO18A CUL3 SRPRB NUBP2 HPRT1 ACOT7 PELO RPTOR UCHL3 MMS19 DDAH1 IDE RAD23B SLMAP ACTR1A POLR3D VPS13B TEX264 CMPK1 EPB41L2 PDIA4 CHMP4B EPB41 PRKAR1A METTL16 PNN NIF3L1 AKR7A2 BYSL GRIPAP1 PPM1G MTREX U2AF2 BRD4 THOC2 PYGB NUCB1 TACC1 RPAP3 CWC22 PHB1 KPLCE MCM3 IDH3A KANK1 RBMS1 POLRMT PRXL2A TSG101 YARS2 LARP4B MTX1 USF2 DARS2 PSMD2 DHX36 TMX3 PSME1 ADD3 HEATR3 NDUFS1 BLMH ALDH7A1 PSME3IP1 SUPT16H AP3B1 SRP19 NEK9 CALR IQGAP3 SNX6 HARS1 WBP11 RNH1 LETM1 LIMD1 CALM1 SNX7 TRIP13 ATP5MK MTHFD1L WDSUB1 TRIM25 MASTL LYPLAL1 UBAP1 NME2 MIS18A PITRM1 TIPRL HMGB1 QTRT2 SRSF1 NDUFA10 RABEP1 TBK1 NUBP1 ASNS DSTN ZNF326 H2BC18 SEC24C GNL3L TPM3 COPB2 SLC25A10 RMDN1 RPAP1 CARM1 ZC3H4 SNTB2 BOD1L1 H4C16 LMNB2 CA2 MYO1B NGLY1 RP2 PDLIM1 PRMT7 GSTM3 UBR2 IFT27 CTH CDC42BPB PKN2 PCNA PRKCD CFDP1 CCNB1 EXOC3 API5 ACTR3 FEN1 ACTN4 DNAJA3 IDH3B B3GLCT BLTP3B CMTR2 TRMT1L GSPT1 H2BC5 DPH1 HARS2 ANKLE2 SF3A1 GBF1 PPP4R2 NSFL1C LRPPRC ATXN2 MMADHC NT5DC3 GFUS OGFOD1 CMSS1 CPSF2 H2BC13 MCM5 GHITM IDH2 MTMR14 ARFGEF1 ITPK1 EIF2B4 PTPN23 PSMD10 SRP14 AKAP1 DCAF7 IARS2 DUT PCYOX1 NME7 NUDC USP9X CBL PRDX3 EEA1 TARS1 ACO2 PRIM2 NAA16 DHX40 NOAZFP TNPO1 PEX1 LZTR1 RIOK2 IGF2BP3 BCKDHA FHL1 AHSA1 PYCR1 SPDL1 GPHN ELP2 ANKFY1 TELO2 SUFU CAPN2 VCP SRRM1 UBR1 AARS2 UGDH ZMPSTE24 BTRC CMTR1 ZNF598 METTL2B ERP44 RTRAF ACOT9 SDHA NISCH RBBP6 COPE GCN1 STK24 NUFIP2 CASK WDR3 CALD1 ATP6V1H CBS SEC23IP POLR3E PPP1CA CPSF7 H2BC14 SKIC3 GTF3C4 NIN ACBD3 HADHB NEFL UBA5 RLIG1 UBE4A CNP KIF21A APMAP GLB1 ANP32A MRPS30 TSEN34 SLC1A5 UNK RPS6KA5 COPB1 PSME2 STRIP1 HIP1 DHFR H2BC9 SRGAP2 MINPP1 TM9SF3 STIP1 CSE1L SRPK1 DBR1 IKBKG PPP1R12A PYGL BRCC3 MAGOHB OCRL USP10 GNB2 PRKCSH PLAA PALD1 GYS1 MCCC1 EIF4H ETFB KPNA6 CHDH OBI1 ALDOA PRPF19 ATP5F1B CBLB PSMD11 BRIP1 SLC7A5 PDCD2L THUMPD3 SMYD5 RPRD1B ARL1 MAEA EIF3C DHCR24 NOLC1 THUMPD1 IKBKB PDIA5 EPB41L3 ESPL1 PAIP1 MPP1 PHKG2 RAP1GDS1 PSMD12 CHAF1A RPL37A SPECC1 PPP5C PRMT1 USP47 TXLNA DHCR7 WARS1 SCYL1 BCCIP PAPSS1 RBM4 BZW2 BOP1 UBAP2L EIF1 SCRIB KPNA3 LANCL2 H2BC12 FTO KIF5B DUS1L SLC4A1AP SPTBN2 HTATSF1 UTP14A MTHFD2 SSB CLNS1A MTMR3 INPP4A MSH2 CWF19L2 HEXB EDC3 DDHD2 PHAX CLIC4 GTPBP4
